Gene lists read by software from the paper's tables and supplementary files (Rummagene). Names were converted to human gene symbols, whatever the organism studied; row order is not kept.

Genes (9): BRCA1, TP53, STK11, EGFR, FGFR2, MET, ALK, CTNNB1, KEAP1
Column: jcm-14-06826.nxml-Table_5-Gene_Feature

Paper: PMC12525381
